Gene lists read by software from the paper's tables and supplementary files (Rummagene). Names were converted to human gene symbols, whatever the organism studied; row order is not kept.

Genes (35): LYAR, HP, SERPINA3, APOC3, CLU, AFM, APOC1, APOE, C4A, FN1, SERPINA1, LRG1, APOA1, ORM1, BTD, APOA2, CA1, HBB, HBA1, ITIH4, ITIH1, HBZ, HPX, C3, APCS, PON1, CRP, COG4, APOB, KNG1, C5, SAA1, HBD, ITIH2, SERPIND1
Column: 41598_2017_Article_4447.nxml--Gene_Name
Caption: 3F and Table S8A. Quite a few serum proteins, including Apo E, SAA, Leucine-rich alpha-**2**  Differentially abundant serum proteins identified in longitudinal cohorts of vivax malaria patientsAdjusted p-valueAPOA2APOA1SERPIND1APOC1HPITIH2PON1ITIH1COG4AFMAPOC3KNG1FN1ITIH4C5C3CLUAPOBAPCSC4AHPXAPOEORM1BTDSERPINA3SERPINA1LRG1LYARSAA1CA1HBA1HBBHBDCRPHBZ

Paper: PMC5493610
